Paper: PMC8009101
Source: Rummagene, which extracts columns of genes from supplementary tables. Genes are given as human symbols even where the study used another organism, and not in the table's order.

Column: nn0c06836_si_002.xlsx-Uniform_Changes-Gene
Genes (1069): A2M, AAGAB, AAMP, AARS2, ABCF1, ABHD5, ABI2, ACBD7, ACO1, ACOX1, ACSF2, ACSF3, ACTBL2, ACTN1, ACTN2, ACTN4, ACTR8, ADAM10, ADGRG1, ADGRG6, ADPRS, AFF4, AFP, AGR2, AGRN, AHCY, AHCYL2, AHDC1, AK4, AKAP12, AKR1B10, AKR1C2, AKR1C3, ALCAM, ALDH1A1, ALDH2, ALG12, ALG3, ALMS1, ALPK2, AMD1, AMDHD2, AMFR, AMOT, AMPD3, ANK2, ANKRD11, ANKRD39, ANLN, ANXA1, AP3M2, AP4E1, APLP2, APOA1, APOB, APOH, APPBP2, ARG2, ARHGAP26, ARHGAP29, ARHGEF28, ARL8A, ARMC9, ARMCX2, ARPIN-AP3S2, ARSA, AS3MT, ASF1B, ASPM, ATAD5, ATF7IP, ATG101, ATG2B, ATP2A2, ATP5IF1, ATP7A, ATRAID, ATRN, ATXN7L3B, AURKA, AXL, B3GNT6, B4GALT5, BAG3, BAZ1A, BBS7, BCL2L1, BEND3, BICC1, BLOC1S2, BLTP2, BLTP3B, BLVRB, BNIP3, BOLA1, BRD2, BRD3, BRD7, BRF1, BRPF1, BSDC1, BTBD2, BTF3, BUB1B, BUD31, C12orf43, C12orf57, C14orf119, C19orf25, C19orf53, C1orf198, C3, C3orf38, C5orf15, CA8, CALCOCO1, CALR, CAND2, CAPRIN1, CARS1, CASP2, CASP8, CBX1, CCDC102A, CCDC120, CCDC18, CCDC32, CCDC71L, CCDC80, CCDC85B, CCN1, CCNA2, CCNT2, CCNYL1, CD151, CD320, CD40, CD44, CD59, CD82, CDC20, CDH2, CDH6, CDK8, CDR2, CDR2L, CELSR3, CEMIP2, CENPF, CENPM, CENPV, CEP250, CEP350, CEP55, CERS6, CETN2, CFAP97, CGB1, CGNL1, CHCHD10, CHCHD6, CHD1, CHDH, CHEK1, CHKA, CHMP2A, CHMP2B, CHMP4C, CHPF2, CHST14, CHTF8, CISD3, CKAP2, CKMT1A, CKS1B, CLDN1, CLINT1, CLP1, CLPX, CLSTN1, CMC2, CMIP, CNN1, CNN3, CNNM2, CNOT6, COA5, COA6, COCH, COG4, COIL, COL11A1, COL18A1, COL1A1, COL4A1, COL5A1, COL6A1, COPS4, COQ8A, COQ8B, COX11, COX15, COX19, COX6A1, COX7A2, COX7C, COXFA4, CPD, CREB5, CRIM1, CRIP1, CRIPT, CRTC2, CSDE1, CSNK1A1, CSNK1G2, CST3, CTNNA1, CTNNB1, CTSA, CTSL, CUEDC2, CUX1, CWC22, CWF19L2, CXCL8, CYBA, CYCS, CYP51A1, CYRIA, DAG1, DAP3, DBN1, DCAF12L1, DCAF7, DCBLD1, DCBLD2, DDRGK1, DDX28, DDX41, DDX5, DDX60, DEGS1, DENND5B, DGCR8, DGKE, DHFR, DHX40, DLGAP4, DLST, DMD, DMWD, DNA2, DNAJB14, DNAJC5, DNAJC6, DNMT1, DOCK6, DPH2, DPH5, DPP3, DPYD, DRAM2, DSP, DUS4L-BCAP29, DUT, DVL2, DYM, DYNC2I2, E2F4, EAF1, EARS2, ECHS1, EFHD2, EHD2, EIF1, EIF2S1, EIF4EBP2, EIF4ENIF1, EIF4H, ELF1, ELF2, EMC4, ENO3, ENPP1, ENTPD6, EPCAM, ERAL1, ERBIN, ERC2, ERCC1, ERCC4, EREG, EXT2, F2RL1, FADS2, FAM111A, FAM76B, FAM91A1, FANCI, FARS2, FASTKD1, FAT1, FBLIM1, FBN2, FBXL12, FBXL8, FBXO11, FBXO28, FBXW11, FDFT1, FDXR, FH, FHIP2A, FIRRM, FLCN, FMNL1, FMNL2, FN1, FOXJ3, FOXK1, FOXO3, FPGT, FYN, FYTTD1, FZD2, G3BP2, G6PD, GALNT11, GALNT14, GALNT7, GALT, GAMT, GATAD1, GATAD2A, GATD1, GCHFR, GCSH, GDAP1, GET3, GFM2, GFRA1, GGCX, GGPS1, GHDC, GIGYF2, GLA, GLT8D1, GM2A, GMNN, GNA12, GNB4, GNL3L, GOLPH3L, GORAB, GPAT3, GPATCH11, GPC4, GPR143, GPR180, GPRIN1, GPT2, GPX8, GRAMD2B, GREM1, GRN, GSPT2, GSTM2, GTF2B, GTF2F1, GTF2F2, GUCY1B1, GYG1, H1-0, H1-10, H2AC21, H2BC26, H3-3A, H3-7, H4C11, HABP4, HAUS1, HAUS7, HCCS, HCFC1, HDAC1, HDGFL2, HEATR1, HEATR5A, HELLS, HIP1R, HK2, HLA-B, HMCES, HMG20A, HMG20B, HMGA1, HMGCS1, HMGN4, HMGXB4, HNRNPR, HPF1, HPGD, HPS3, HRNR, HSBP1, HSPA8, HSPB1, HSPB8, HSPG2, ICE2, ID1, IFI30, IFIT3, IFITM3, IFT46, IFT56, IGFBP7, IKBKG, IL32, IL6ST, ILKAP, IMMT, IMPA2, ING5, INHBA, INIP, INTS15, INTS8, INTS9, IPO5, IQGAP2, IQSEC2, IRF2BP2, ITGAV, ITGB3, ITIH2, ITIH4, ITM2C, ITPR1, ITPRID2, IVNS1ABP, JAK1, JMJD1C, JPT2, JUN, JUND, KANK2, KCTD10, KCTD3, KDELR3, KDM3A, KDM3B, KEAP1, KIAA0930, KIAA1143, KIAA1191, KIF18B, KIF20B, KIF23, KIN, KIRREL1, KLF16, KLHDC10, KLHL11, KMT2C, KNOP1, KNSTRN, KRR1, KRT80, KRT81, L3HYPDH, LAMA5, LAMB2, LAMB3, LAMC3, LARS2, LCN2, LDAH, LDLR, LGALS3BP, LGALSL, LIMD2, LIN28B, LIN52, LLPH, LOXL2, LPGAT1, LRIF1, LRRC14, LRRC42, LRRC58, LRRC8C, LRRN4, LSM12, LSM8, LSR, LTBR, LTV1, LXN, MACROH2A1, MAD2L2, MAGED1, MAGED2, MAGED4, MAK16, MAN1A2, MANBAL, MAP2K1, MAP2K6, MAP3K1, MAP7D3, MAPK8, MARCHF5, MARS2, MBTD1, MBTPS1, MCM2, MCM3, MCM4, MCM6, MED13L, MED29, METTL15, METTL17, MEX3D, MFGE8, MFN1, MFN2, MGAT5, MGMT, MGRN1, MGST2, MICB, MICU1, MICU2, MIF, MIS18A, MKI67, MKLN1, MKRN2, MLLT1, MLLT6, MOB3A, MOCOS, MORC3, MORC4, MORF4L2, MOV10, MOXD1, MPG, MPHOSPH9, MPI, MPP1, MPV17L2, MRC2, MRM1, MRPL32, MRPS18C, MRPS33, MRTFA, MSL3, MSRB2, MT-CO3, MT1E, MT1F, MTAP, MTCL1, MTCL2, MTERF4, MTHFD2, MTMR6, MTX1, MYH14, MYL6, MYLK, MYO10, MYO1C, MYO1E, MYO5B, MYO9A, NAA10, NAA16, NACC1, NAF1, NAMPT, NAP1L1, NAV1, NCOA2, NCOR1, NDC80, NDFIP2, NDUFA3, NDUFA5, NDUFA8, NDUFAB1, NDUFB3, NDUFB5, NDUFB6, NDUFB8, NDUFS5, NDUFS7, NDUFV2, NEK6, NEO1, NFYA, NHEJ1, NHSL1, NIFK, NIPA1, NMRAL1, NNMT, NOL12, NOL3, NOLC1, NOTCH1, NPEPL1, NPHP3, NR2C1, NR2F6, NRGN, NRK, NRSN2, NSD2, NUB1, NUBPL, NUCKS1, NUDT16, NUDT19, NUDT4, NUF2, OBI1, OCIAD1, OCIAD2, OGFRL1, OPA1, OPHN1, ORC6, OVCA2, OXCT1, P4HA2, PA2G4, PABPC4, PAF1, PAIP2, PAM, PARD6B, PARP14, PARP16, PARP4, PARS2, PATJ, PAWR, PAX8, PCCA, PCGF6, PCM1, PCNP, PCNT, PDCD2L, PDCD6IP, PDK1, PDXP, PDZD11, PECR, PEDS1-UBE2V1, PEG10, PEMT, PEPD, PEX11B, PFKFB3, PGM1, PHB2, PHC2, PHF8, PICALM, PIGQ, PIK3R1, PIMREG, PIN4, PINX1, PIR, PITHD1, PITPNB, PKP2, PLAU, PLBD2, PLD3, PLEKHA2, PLG, PLIN2, PLOD2, PLRG1, PMF1, PML, PNKP, PNPT1, POGLUT2, POLA1, POLE2, POLK, POLR2C, POLR2I, POLR2J3, POLR3K, POMP, POMT1, PPCDC, PPFIBP1, PPP1R13L, PPP1R14C, PPP1R3D, PRCC, PRIM2, PRKAR1A, PRKD2, PRMT7, PROCR, PRORP, PROSER2, PRPSAP1, PSMB10, PSMB6, PSMD10, PSME3IP1, PSMG3, PTDSS2, PTGFRN, PTGR1, PTK7, PTP4A1, PTPN13, PTPN14, PTPRF, PTPRG, PTPRS, PUM1, PURA, PWWP2A, PXMP2, PYGM, QRSL1, QSER1, RAB15, RAB35, RAB6A, RAC2, RAD18, RAD23A, RANGRF, RARS2, RASA3, RASAL2, RAVER2, RBBP7, RBCK1, RBFOX2, RBM12B, RBM23, RBM4, RBM5, RBMS2, RBP7, RBPMS, RCHY1, RCN2, RCOR3, RDH13, REEP4, RFC1, RFK, RFLNB, RHOA, RHOB, RHOBTB3, RHOG, RICTOR, RIF1, RIOK2, RIOK3, RIPOR1, RNF167, RNF181, RNF185, RNF220, RNF34, RNF40, RPL22L1, RPL26, RPL30, RPL35, RPL36AL, RPL37A, RPL7L1, RPLP1, RPN1, RPRD1A, RPS19BP1, RPS21, RPS25, RPUSD3, RREB1, RRM1, RRP7A, RSF1, RSL1D1, RSRC2, RTCB, RTF2, RTKN, RUBCN, RUNX2, RUSF1, S100A4, SAAL1, SACK1H, SAP18, SAPCD2, SAV1, SCAPER, SCO2, SDC2, SDE2, SDF4, SDHAF4, SDR39U1, SEC11C, SEC61A1, SEC61A2, SEC62, SECISBP2L, SELENOM, SEMA4B, SEPTIN10, SERINC3, SERPINC1, SERPINE1, SET, SETX, SFN, SH3PXD2B, SHMT2, SHROOM3, SIK2, SIN3B, SIRPA, SIX4, SKP1, SLC12A2, SLC25A28, SLC25A6, SLC2A6, SLC30A1, SLC30A5, SLC35A4, SLC35F2, SLC35F6, SLC38A2, SLC39A10, SLC39A14, SLC49A4, SLC4A4, SLC5A6, SLCO4A1, SMAD2, SMARCE1, SMC6, SMIM12, SMYD3, SNAP29, SNRPB, SNRPD2, SNTB2, SNX12, SNX29, SNX3, SOD2, SON, SP100, SP2, SPAG9, SPARC, SPAST, SPATS2, SPC25, SPDL1, SPINT2, SPIRE1, SPPL2A, SPR, SPTLC2, SRSF11, SSH3, STAG1, STAG3, STAT1, STAT2, STAT3, STAU2, STBD1, STK25, STX12, STX17, STXBP1, SUDS3, SUGP2, SUMO2, SUN1, SUOX, SVIP, SYNJ1, SYNJ2BP-COX16, TACO1, TAPBP, TAPT1, TARBP1, TASOR, TASOR2, TAX1BP1, TAX1BP3, TBC1D2, TCAF1, TCF12, TCF25, TGFB1I1, TGFBI, TGIF1, TGM2, THAP11, THBS1, TIMELESS, TIMM17B, TIMM23B, TIMM44, TIMM50, TIMM8B, TIPIN, TJP1, TLE3, TMED5, TMEM120A, TMEM263, TMEM38B, TMEM41A, TMEM87B, TMSB4X, TNFRSF10B, TNFRSF12A, TNFRSF1A, TOMM5, TOMM6, TOMM7, TOR1A, TOR1AIP2, TPM1, TPP1, TPST1, TPX2, TRAF6, TRAFD1, TRAPPC10, TRIM3, TRIM37, TRIM4, TRIM5, TRMT1, TRMT112, TRMT61A, TSLIG2, TSPYL1, TSR3, TTC33, TTC4, TTF1, TTF2, TTYH3, TULP3, TUT7, TWSG1, TXNIP, TXNL4A, UACA, UBAC2, UBE2B, UBE2E1, UBE2H, UBE2J2, UBE2T, UBE3A, UBL5, UBL7, UBQLN2, UBXN6, UCK1, UCK2, UFM1, UGCG, UHRF1, UNG, UPRT, USB1, USP11, USP22, USP25, USP3, USP31, USP33, USP47, USP48, UTP18, UTRN, VASN, VCAM1, VKORC1, VLDLR, VPS13A, VPS13B, VPS25, VPS8, VTN, WASF1, WASF3, WDCP, WDR19, WDR35, WDR4, WDR41, WDR54, WRN, WWC2, WWTR1, YES1, YME1L1, YTHDF1, YTHDF2, YY1, ZBTB11, ZBTB33, ZBTB7A, ZC3HAV1, ZCCHC3, ZCRB1, ZDHHC17, ZDHHC18, ZDHHC20, ZFAND2B, ZFAND3, ZFP1, ZFYVE21, ZKSCAN1, ZMAT2, ZMYM1, ZNF106, ZNF146, ZNF281, ZNF384, ZNF512B, ZNF608, ZNF609, ZNF622, ZNF629, ZNF638, ZNF644, ZNF664, ZNF740, ZNG1B, ZNHIT6, ZRANB2, ZWINT
